Paper: PMC4016592
Gene lists read by software from the paper's tables and supplementary files (Rummagene). Names were converted to human gene symbols, whatever the organism studied; row order is not kept.

Column: 1471-2148-14-36.nxml--Locus
Caption: two mitochondrial loci from one individual per species, which comprised the primary dataset (Table **2**)  Genetic loci used in the phylogenetic and divergence time estimation analysesRHEB1TIMM17ATCF3RPS24SLC29A4NFKBIZG3PDHmyoglobinZENKZENK 3’UTRCOIcyt bADAMTS10HMGB2
Genes (9): HMGB2, TIMM17A, MT-CO1, TCF3, RPS24, ADAMTS10, NFKBIZ, MB, SLC29A4
